Paper: PMC5311031
Source: Rummagene, which extracts columns of genes from supplementary tables. Genes are given as human symbols even where the study used another organism, and not in the table's order.

Column: nihms800493.nxml--Gene
Caption: set of genes was found differentially expressed in SF3B1K700E cells compared to SF3B1WT cells. (**Table 2**)  High confidence genes with differential expression between K562 cells expressing SF3B1WT and SF3B1K700EThe significant differentially expressing genes were filtered based on at least 10 FPKM value for each of two samples. The unfiltered list of differentially expressing genes is provided in Supplementary File 5. The statistical parameters shown for the differentially expressed gene are the uncorrected p-value and the q-value defining FDR (<5%)-adjusted p-valueSF3B1WTDLK1EGR1IFITM1LOC646719SLC6A6ACSM31INSIG1USP5SH3BGRL3SLC25A371,2LONP1TMEM123HDAC71,2RIF1GYPE
Genes (46): KANSL1 HTRA2 AMBRA1 HJURP NXF1 MTG1 ZDHHC4 NUBP2 NLRP2 IP6K2 HMBS CHKA SREK1 CHURC1-FNTB ELOC KDM6A MAP3K4 GAB1 RHOT2 ST6GALNAC6 RALGDS TM7SF2 MAFG TTC14 ENOPH1 CHURC1 TSPAN32 TAF1 CDC42BPB CENPA ANKMY1 DGUOK ZNF678 CARS1 HCFC1R1 FANCA PAN3 USP8 IKBKB DROSHA SDCBP EYA3 VEZT BRD9 MAP4K4 ACIN1

Column: nihms800493.nxml--Gene_name
Genes (15): ACSM3 LONP1 INSIG1 TMEM123 GYPE DLK1 IFITM1 SH3BGRL3 EGR1 SLC6A6 SF3B1 SLC25A37 HDAC7 RIF1 USP5
